Source: Rummagene, which extracts columns of genes from supplementary tables. Genes are given as human symbols even where the study used another organism, and not in the table's order.

Genes (20): KMT2B, BRCA1, TP53, PIK3R1, RB1, NF1, PIK3CA, KRAS, GATA3, PTEN, FOXL2, PPP2R1A, CDK12, BRCA2, CTNNB1, POLE, PER3, RPL22, ARID1A, ERBB2
Column: pcbi.1006799.s028.tsv--label
Caption: with relatively fewer SNVs, and contained tumours from generally older patients (see Fig 5e, **S10 Dataset**)  Sample cluster annotation association p-values.Columns: label (annotation label; string), p_value (enrichment p-value, float), diff (difference between group statistics, float), conf_low (lower bound of confidence interval; float), conf_high (upper bound of confidence interval; float), test (statistical test; string), cluster (sample cluster; integer), q_value (BH adjusted p-value; float), dataset (breast, ovary; string).(TSV)  Click here for additional data file

Paper: PMC6402697
